Paper: PMC9298249
Source: Rummagene, which extracts columns of genes from supplementary tables. Genes are given as human symbols even where the study used another organism, and not in the table's order.

Column: EJP-26-445.nxml--Abbr_name
Caption: positively correlated with levels of PFN1 ( γ = 0.3595), PCYOX1 ( γ = 0.**4**)  Potential proteomic candidates for distinguishing different FM subtypesp value (vs control)PCYOX1ITIH4PFN1LRG1C8GC8ACPCDH5DBH
Genes (9): ITIH4 PCYOX1 PFN1 DBH CDH5 CP C8G LRG1 C8A
